Paper: PMC12649171
Source: Rummagene, which extracts columns of genes from supplementary tables. Genes are given as human symbols even where the study used another organism, and not in the table's order.

Column: antioxidants-14-01292.nxml-Table_1-Gene
Genes (5): HMOX1, HSP90AA1, GPX3, NOS2, SOD3
